Paper: PMC13328568
Gene lists read by software from the paper's tables and supplementary files (Rummagene). Names were converted to human gene symbols, whatever the organism studied; row order is not kept.

Column: 41467_2026_73002_MOESM10_ESM.xlsx-Supplementary_Data_8-Unnamed_22
Genes (24): SLIT2, ZNF264, CNNM4, ADAM33, MMP24, COL14A1, CXADR, LRRC15, CD247, CXCL11, ETV2, THBS2, GALNT16, NEXN, TM4SF1, FMO2, PDE9A, CELF5, APC2, PAQR5, CD44, COL23A1, CCDC69, BMP7

Column: 41467_2026_73002_MOESM10_ESM.xlsx-Supplementary_Data_8-Unnamed_27
Genes (23): KRT7, SNAI1, SERPINE1, IGF1, LOX, INMT, YBX3, PTPRD, NOCT, KERA, P2RX1, INAFM1, SCARA3, COL28A1, CDHR3, STMN4, CHRM2, FOXM1, DAAM1, ADAMTS1, CCNA1, LPL, FN1

Column: 41467_2026_73002_MOESM10_ESM.xlsx-Supplementary_Data_8-Unnamed_191
Genes (7): LGI2, CLEC2L, TGFBI, SVOPL, TP53I3, TPM1, NAALAD2
